Paper: PMC9426548 (part 3 of 3)
Gene lists read by software from the paper's tables and supplementary files (Rummagene). Names were converted to human gene symbols, whatever the organism studied; row order is not kept.

Column: Table1.xlsx-Midnightblue-gene
Caption: Click here for additional data file
Genes (106): ABCD4, ACTA2, ADRB2, AEBP1, ANPEP, ARHGEF40, ARMC9, BGN, C1QTNF6, C1orf54, CALD1, CD248, CD99, CERCAM, CHST12, CLEC11A, CNN1, COL18A1, COL4A2, COL5A3, COL6A1, COL6A2, CPXM1, CTSH, DENND1B, DPYSL3, EFEMP2, EMILIN1, ERV3-1, EVL, FAM20A, FAM20C, FBLN2, FBXO17, FHOD3, FKBP7, FMOD, FSTL1, GGT5, GLIS2, GPC4, HEG1, HEYL, HIC1, HK2, HLX, HSD11B1, HTRA3, ID3, IGFBP7, ISLR, ITGA11, KCNE4, LAMA2, LAMA4, LAMB2, LOXL1, LTBP2, LTBP3, MAGED1, MAGED2, MBNL3, MBOAT2, MICAL1, MMP11, MPP7, MSC, MXRA8, MYL9, NEFL, NKX3-2, P3H3, P3H4, PCOLCE, PDGFRB, PLEKHO1, PLTP, RARRES2, RASA3, RCN3, RGS3, S1PR3, SCARF2, SDC2, SELENOM, SERPINF1, SFRP2, SFRP4, SLCO2A1, SPATS2L, SUSD2, TCEA2, TCF4, TGFB1I1, TGFB3, THBS3, THY1, TIMP1, TIMP2, TLNRD1, TMEM119, TMEM204, TOB1, TSPAN15, VSTM4, WNT5B

Column: Table1.xlsx-Pink-gene
Caption: Click here for additional data file
Genes (364): A2ML1, ABCA12, ABLIM1, ACP3, ADH7, AIFM2, AKR1B10, ALDH3A1, ALDH3B2, ALOX12, ALOX12B, ANKRD22, ANXA1, ANXA9, APCDD1, AQP3, ARG1, ARHGAP32, ARHGEF37, ARLN, ASPRV1, ATG9B, ATP10B, ATP13A4, ATP6V0A4, ATP6V1C2, B4GALNT3, BAG2, BBOX1, BCAR3, BDKRB1, BDKRB2, BICDL2, BLNK, BMP7, BNIPL, BPIFC, BSPRY, C12orf56, C15orf62, C1orf116, C6orf132, CALB2, CALML5, CAPN14, CAPNS2, CARD18, CD177, CDA, CDC42EP3, CDH26, CDSN, CEACAM1, CEACAM5, CEACAM6, CEACAM7, CEBPA, CERS3, CFAP36, CGN, CHAC1, CHP1, CIMAP2, CLCA4, CLCN3, CLDN4, CLDN7, CLIC3, CNFN, CPA4, CRABP2, CRCT1, CRNN, CRYBG2, CST6, CSTB, CWH43, CXCL17, CXCR2, CYP2C18, CYP3A5, CYP4F22, CYP4F3, CYSRT1, DAPL1, DEFB1, DENND2C, DGAT2, DHRS1, DHRS9, DLX3, DMKN, DSC1, DSC2, DSG1, DSG3, DUOX2, DUOXA1, DUOXA2, DUSP16, ECM1, EFS, EID2B, ELF5, ELOVL4, EMP2, ENDOU, ENKUR, EPHA1, EPHX3, EPN3, EPS8L1, ERBB3, EREG, ESYT3, EVPL, EXPH5, F12, FAM216A, FAM43A, FBXL16, FLG, FLG2, FLVCR2, FOXN1, FUT3, GAREM1, GBP6, GCNT3, GDPD3, GGT6, GLTP, GNRHR, GPR15LG, GPX2, GRHL3, GSDMC, GSTA4, GSTO2, HAL, HDGFL3, HES5, HEY1, HOPX, IFFO2, IGFL1, IL1R2, IL1RN, IL22RA1, IL36G, IL36RN, IRAK1BP1, ITPKC, IVL, JUP, KANK1, KAZN, KCNK10, KCNK7, KIF13B, KLF4, KLF8, KLK10, KLK11, KLK12, KLK13, KLK5, KLK6, KLK7, KREMEN1, KRT1, KRT10, KRT13, KRT2, KRT23, KRT4, KRT75, KRT78, KRT80, KRTDAP, LCE1B, LCE2B, LCE3D, LCN2, LGALSL, LIFR, LIPH, LRATD1, LRRC34, LTB4R, LY6D, LY6G6C, LYNX1, LYPD3, LYPD5, MAB21L3, MAB21L4, MAL, MALL, MAP7, MAPK13, MEST, MICA, MPZL2, MUC15, MUC20, MUCL1, MXD1, MYO1H, NEBL, NECTIN3, NECTIN4, NHERF1, NIPAL4, NRARP, NSDHL, NSG1, OCLN, OTUB2, OVOL1, PAQR5, PDGFA, PDZK1IP1, PGAP4, PGLYRP4, PHACTR4, PHLDB3, PHLPP1, PI3, PKP1, PLA2G3, PLBD1, PLCXD1, PNLIPRP3, POF1B, POU2F3, PPFIA3, PPFIBP2, PPIF, PPL, PPP2R2C, PRKACB, PRR5L, PRR9, PRSS2, PRSS22, PRSS27, PRSS3, PRXL2A, PSCA, PTK6, RAB11FIP1, RAB25, RABGGTA, RAET1E, RAPGEFL1, RASSF5, RDH12, RHCG, RHOV, RNASE7, RNF39, RORA, RPTN, RWDD3, S100A12, S100A14, S100A7, S100A7A, S100A8, S100A9, S100P, SACK1C, SBSN, SCAPER, SCNN1A, SCNN1B, SCNN1G, SDR9C7, SEC62, SERPINB1, SERPINB11, SERPINB13, SERPINB2, SERPINB3, SERPINB4, SERPINB7, SGPP2, SLC15A1, SLC16A6, SLC16A9, SLC25A25, SLC26A9, SLC39A2, SLC5A1, SLC6A14, SLCO4A1, SLPI, SLURP1, SMAGP, SMIM5, SOX7, SPAG17, SPINK5, SPINK6, SPINK7, SPNS2, SPRR1A, SPRR1B, SPRR2G, SPRR3, SPTSSB, ST14, ST6GALNAC1, STAR, STC1, STEAP4, STX19, SULT2B1, SUSD4, SYTL5, TENT5B, TGM1, TGM3, TGM5, TIMP3, TINCR, TM7SF2, TMEM125, TMEM154, TMEM184A, TMEM45B, TMEM79, TMPRSS11B, TMPRSS11D, TMPRSS11E, TMPRSS13, TMPRSS4, TOX2, TPRG1, TRIM16, TRNP1, TTC22, TTC33, TTC39A, TTC9, TUBB2A, UNC93A, VOPP1, VSIG10L, VSNL1, WFDC12, WFDC5, WNT4, XG, XKRX, ZBTB7C, ZDHHC4, ZNF185, ZNF426, ZNF57, ZNF750, ZNF770, ZNF823

Column: Table1.xlsx-Purple-gene
Caption: Click here for additional data file
Genes (130): ADAM12, ADAM19, ADAMTS3, ANGPT2, ANTXR1, APELA, ASPN, AXL, BACE1, C3orf80, CCL11, CCN4, CDH11, CDH2, CHN1, CHSY3, CLEC5A, CNIH3, CNTN3, COL10A1, COL11A1, COL12A1, COL16A1, COL22A1, COL3A1, COL5A1, COL5A2, COL6A3, COL8A2, CORIN, CREB3L1, CRISPLD2, CTHRC1, DACT1, DFFB, DKK3, DNM1, DRAM1, ENO2, ENOX1, EPYC, F2RL2, FAP, FN1, FZD1, FZD7, GASK1B, GLIS3, GLT8D2, GOLM1, GPC6, GPM6B, GPX7, GPX8, GREM1, GRP, GUCA1A, GXYLT2, HSPA4, IL1R1, ITGB5, KANK4, KDELR3, LAMA1, LAMB1, LAMP5, LBH, LOXL2, LRRC15, LRRC17, LRRN3, LSAMP, LUM, MAP1B, MATN3, MFAP2, MICAL2, MINAR1, MMP16, MXRA5, NALCN, NID2, NOX4, NREP, NTM, NUAK1, OLFML2B, OLR1, P3H1, PDZRN4, PLPP4, PLXDC2, POSTN, PPEF1, PRICKLE1, PRICKLE2, PTGDR, PXDN, QPCT, RFLNB, RGS4, RNF144A, ROR2, SALL1, SHOX2, SMYD3, SOX11, SPOCK1, SRPX2, ST6GAL2, SUGCT, SULF1, TDO2, TENM3, THBS1, THBS2, TMEM163, TMEM200A, TNFAIP6, TNFRSF19, TNFSF4, TPST1, TSPAN2, TWIST1, VCAN, WNT2, WT1, XYLT1, ZNF275, ZNF469

Column: Table1.xlsx-Red-gene
Caption: Click here for additional data file
Genes (179): ABCG1, ACSL5, ADAM28, ADAM8, ADAMDEC1, ADGRE2, AMN, ANKRD44, APOBEC3G, ARG2, ARHGAP18, ARHGAP9, BANK1, BCL2A1, BDH1, BIRC3, BTN3A2, C16orf54, C1S, C5AR1, CARD8, CCDC71L, CCL4, CCR2, CCR5, CCR6, CD1E, CD2, CD28, CD38, CD69, CD8A, CD96, CFI, CLEC2D, CLEC4A, CLIC2, CRTAM, CSF2RB, CTSO, CTSS, CXCL13, CXCR4, CXCR6, CYFIP2, CYP4V2, CYTIP, DOCK8, EMB, ENTPD1, EOMES, EPB41L3, EVI2A, EVI2B, FAM13B, FAS, FCGR3B, FCRL3, FCRL5, FLI1, FNBP1, FUT4, FYB1, GAPT, GATA6, GBP4, GFI1, GIMAP2, GPR171, GPR18, GPR183, GPR34, GPR65, GPR84, GPRASP3, GZMA, GZMB, GZMK, HCLS1, HHEX, HLA-DOB, ICOS, IGSF6, IL15, IL18BP, IL18RAP, IPCEF1, IQCE, IQGAP2, IRF8, ITGAL, ITK, ITPR1, JAML, JCHAIN, KMO, LAT, LAX1, LCP2, LGMN, LPXN, LY9, MERTK, MLKL, MNDA, MRC1, MS4A7, MTMR12, MYO1G, N4BP2L1, NAIP, NFATC2, NLRC3, P2RX7, P2RY10, P2RY12, P2RY13, PARP8, PASK, PATL2, PCGF5, PIK3CG, PLAC8, PLXNC1, POU2AF1, PPP1R16B, PRKCB, PTGER4, PTPN22, PTPRO, RAB39B, RAB7A, RASGRP1, RASSF2, RBPJ, RGS18, RHOH, RNF166, RTN1, RUBCNL, SAMSN1, SEL1L3, SELL, SEMA4D, SFMBT2, SGTB, SH2D1A, SH3BGRL, SIDT1, SIMC1, SIRPG, SLAMF1, SLAMF7, SLC16A5, SLFN11, SMCO4, SP140, SPATA13, STAT4, SUCNR1, SUSD1, TBC1D9, TBCEL, TFEC, TLR1, TLR7, TMC8, TMEM63C, TNFRSF17, TNFRSF9, TNFSF13B, TPK1, TRAT1, VCAM1, WDR43, WIPF1, XBP1, ZC3H12D, ZEB2

Column: Table1.xlsx-Salmon-gene
Caption: Click here for additional data file
Genes (746): ABCA6, ABCC9, ACAD8, ACAT2, ACOT7, ACSL1, ACSS3, ACVR1B, ADAM18, ADAMTS1, ADARB1, ADGRA2, ADGRF5, ADGRL4, ADPRH, ADRA2A, AGBL2, AGL, AGO2, AGR2, AGTR1, AHNAK2, AK3, AKAP12, AKAP7, AKT3, ALAD, ALDH1A1, ALDH8A1, ALG1, ALG3, ALKAL2, ALPK2, AMPH, ANGPTL2, ANK2, ANKRD10, ANKRD6, ANOS1, ANXA6, AOC3, AP1M2, AP1S3, AP5M1, APOLD1, APPL1, ARHGAP20, ARHGEF6, ARMCX1, ARMCX2, ARMCX3, ARMCX6, ARSG, ATAD5, ATL1, ATP8B4, ATP9A, ATPAF1, AVIL, AXIN2, B4GALT6, BACH2, BAIAP2, BAK1, BBS1, BCL2, BCL2L10, BCO1, BDH2, BEX4, BHLHE22, BHLHE41, BICC1, BIK, BIRC5, BLACAT1, BNC2, BOLA2, BORCS7, C10orf143, C14orf39, C1orf53, C2orf68, C8orf88, CA9, CABYR, CACHD1, CACNA2D1, CACNA2D3, CADPS2, CALB1, CALHM2, CALHM5, CARD10, CARMIL1, CBR1, CCDC102B, CCDC125, CCDC141, CCDC15, CCDC80, CCDC85C, CCL13, CCL18, CCL2, CCN1, CCN2, CCNDBP1, CCPG1, CD200, CDC25B, CDC42, CDC42BPB, CDH1, CDHR1, CDON, CEBPG, CENATAC, CENPF, CEP112, CERS4, CFAP251, CFH, CFHR2, CH25H, CHD7, CHI3L1, CLDN11, CLDN8, CLEC2B, CLEC7A, CLIC6, CLSTN2, CMIP, CNGB1, CNRIP1, CNTN4, COA5, COL14A1, COL15A1, COL21A1, COL24A1, COL2A1, COL6A6, COLEC12, COMP, CPA3, CPE, CPQ, CPVL, CTSK, CTTNBP2, CXCL12, CYLD, CYP1B1, CYP4F11, CYP4X1, CYS1, CYYR1, DAPK1, DCBLD2, DCLK1, DCN, DCP1B, DDAH1, DDR2, DENND1A, DHCR7, DIAPH2, DIO2, DISP2, DKK2, DLC1, DLX6, DNAH3, DNAJB4, DNAJC12, DNER, DOK6, DORIP1, DPYSL2, DSEL, DUSP1, DUSP19, DUSP7, DYNLT5, EBF1, EBP, ECM2, ECPAS, EFCAB7, EFEMP1, EFNB1, EGR2, EGR3, EHBP1, EID1, EIF4E2, EIF4E3, EIF6, ELF3, ELMO3, ELOVL2, ELP2, EML1, ENPEP, ENPP1, ENPP2, ENPP4, ENPP5, ENTPD3, EPB41L2, EPDR1, EPHA3, EPM2AIP1, EPPK1, EPRS1, EPS8, ERCC8, ESF1, EXOC6, EXT1, EYA2, EZR, F13A1, FABP4, FAF2, FAM110A, FAM117A, FAM120A, FAM13C, FAM167A, FAM171A1, FAM171B, FANCE, FARP1, FAT4, FBLIM1, FBLN5, FBN1, FBXL7, FBXO2, FBXO4, FBXW7, FCGR2B, FCMR, FECH, FERMT2, FGF13, FIBIN, FKBP4, FLNB, FMO1, FNDC1, FOSL1, FOXD3, FOXF1, FOXF2, FOXG1, FRYL, FSD1L, FUCA1, FUT1, FYN, GAB3, GADD45B, GALC, GALNT15, GALNT6, GAN, GAP43, GAS1, GAS7, GATM, GBP2, GFOD1, GFPT2, GIMAP4, GIMAP6, GIMAP7, GIMAP8, GJA5, GLI3, GLIPR2, GLRX, GNL3, GOLGA8N, GPAT3, GPRASP1, GREB1, GRHL2, GSK3B, GSPT2, GUCY1A1, GUCY1B1, GULP1, H2AC17, H2AC18, H2AC6, H2AC8, H2BC12, H2BC12L, H2BC21, H2BC4, H2BC5, H2BC6, H2BC9, H3C2, H4C8, HDX, HEATR1, HECW2, HEY2, HGF, HILPDA, HKDC1, HMCN1, HMGA1, HOXB2, HOXC10, HOXC13, HOXC9, HOXD10, HOXD11, HOXD13, HSD17B1, HSD17B11, HSF2BP, HTR2B, ID2, ID4, IGDCC4, IGF1, IGIP, IKBKB, IL12RB2, IL17RD, IL33, IL33R, IL6, IRX4, ISM1, ITGA1, ITM2A, JAM2, JAM3, JAZF1, JCAD, KANK2, KAT2B, KBTBD11, KCND2, KCNJ2, KCNJ8, KCNS3, KCTD12, KDF1, KDM1B, KDM6A, KDR, KERA, KIAA0232, KIAA0513, KISS1R, KIT, KLF9, KLHDC1, KLHL5, KRT24, KRTCAP3, LANCL2, LDAF1, LDB2, LDLR, LDLRAD4, LGR5, LHFPL6, LHX8, LIF, LIX1L, LMCD1, LOC728392, LPAR1, LRCH2, LRFN5, LRG1, LRRC8E, LRRN1, LSM12, LXN, LY6K, LYPD6B, MACF1, MAGEA12, MAGEA4, MAGEA6, MAGEH1, MAGI2, MAMDC2, MAP2, MAP3K1, MAP3K20, MARCKS, MEGF10, MEOX2, MFAP5, MFHAS1, MICAL2, MICU3, MIS18BP1, MIX23, MME, MMRN1, MOSPD1, MPPED2, MRGPRF, MRPL19, MRPS17, MRTO4, MS4A2, MST1R, MTDH, MTHFD2L, MTUS1, MUC7, MYCL, MYCN, NACC2, NAP1L3, NAP1L5, NAV1, NBEAL1, NCOA2, NCOA6, NEURL1B, NME1, NOCT, NOLC1, NPTX2, NPY1R, NR4A2, NRK, NTN4, NUDT15, NUDT21, NUP98, OCIAD2, OLFM1, OLFML1, OLFML3, OMD, OPTN, OVOL2, PABPC5, PAMR1, PANK1, PAPSS2, PC, PCCA, PCDH18, PCDH19, PCDH8, PCDHB15, PCDHB5, PCDHB7, PCM1, PCSK5, PCSK9, PDE10A, PDE4A, PDE4B, PDGFRL, PEG10, PEG3, PELI2, PF4V1, PFKFB4, PFKP, PIK3R1, PIP4P2, PITX2, PIWIL4, PKP4, PLAC1, PLAG1, PLAGL1, PLCL1, PLCL2, PLIN2, PLPPR4, PLSCR4, PLXDC1, PM20D2, PMP2, PNMA2, PNMA8A, PNPLA1, POU2AF3, PPFIA1, PPFIBP1, PPM1K, PPM1M, PPP2R3C, PPP2R5C, PPP3CC, PPP3R1, PPP4R4, PRDM13, PRDM6, PREPL, PRKAR2B, PRKCA, PRKD1, PRKG1, PROS1, PRRG3, PRRX1, PRSS16, PSMC2, PSPH, PTGFR, PTN, PTPN14, PTPRM, PYROXD1, QSER1, RAB6A, RABGEF1, RAI2, RAP1GAP2, RASGRP3, RBBP5, RBM34, RBP1, RCAN2, RCAN3, RCSD1, RELN, RERG, RGCC, RGL1, RHOBTB1, RHOBTB3, RHOU, RIC1, RIPOR3, RNF125, RNF175, RNF180, RNF183, RNF43, ROR1, RPL39L, RPP40, RPS6KA1, RRP15, RUFY3, RUNDC3A, RUNDC3B, S100B, S1PR1, SACS, SAMD4A, SATB2, SCG2, SCN3A, SEC61G, SELE, SELENOP, SERPINI1, SESTD1, SFXN1, SGCB, SGCE, SH2B3, SH2D3A, SH2D5, SH3BP5, SH3KBP1, SH3PXD2A, SH3RF2, SHC3, SHE, SHISA2, SIM1, SIRAL1, SLAIN1, SLC16A1, SLC16A14, SLC16A4, SLC16A7, SLC24A3, SLC26A2, SLC2A10, SLC38A11, SLC39A7, SLC40A1, SLC46A3, SLC4A7, SLC6A1, SLC6A2, SLC7A11, SLIT2, SLU7, SMARCA2, SMARCC1, SMIM31, SNCAIP, SNED1, SNX9, SORD, SOX15, SPARCL1, SPART, SPATA17, SPATA18, SPC24, SPON1, SPRY1, SPRY2, SREK1IP1, SRI, SRPX, SRSF6, SRXN1, SSPN, SSRP1, ST6GAL1, ST6GALNAC2, ST8SIA2, STARD13, STARD9, STEAP2, STK38L, STON2, STPG1, STS, SUCLG2, SUSD5, SYNDIG1, SYNE1, SYTL4, TAC1, TACC1, TAFA5, TAL1, TBC1D31, TBC1D4, TBX3, TCEAL7, TCIM, TEK, TENM1, TFDP2, TFPI, TGFBR2, TGM2, THOC6, THSD7A, TLCD1, TM6SF1, TMCC3, TMEM108, TMEM150C, TMEM200C, TMEM231, TMEM255A, TMEM44, TMEM47, TMEM71, TMTC3, TNIK, TNKS, TNN, TNRC6C, TNS3, TOP1MT, TOP6BL, TOR4A, TRAM1L1, TRAPPC13, TRAPPC3, TRIL, TRIM4, TRIM8, TRIO, TRPC1, TSC2, TSPAN12, TSPAN18, TSPYL5, TTC28, TTC7B, TTPAL, TUBB2B, TUBGCP3, UBE2QL1, UBR3, UCHL3, ULBP2, USB1, USP10, VAT1L, VGLL3, WDR54, WNT7B, YWHAE, ZBED6, ZBTB10, ZBTB20, ZBTB46, ZCCHC24, ZDHHC17, ZEB1, ZFP3, ZFP69B, ZFP82, ZFPM2, ZMAT1, ZNF114, ZNF132, ZNF14, ZNF25, ZNF286A, ZNF302, ZNF331, ZNF382, ZNF391, ZNF415, ZNF420, ZNF423, ZNF443, ZNF493, ZNF506, ZNF521, ZNF529, ZNF544, ZNF559, ZNF573, ZNF682, ZNF765, ZNF829, ZNF83, ZNF880, ZSCAN16, ZYG11B

Column: Table1.xlsx-Tan-gene
Caption: Click here for additional data file
Genes (433): AAK1, ABCF2, ABHD15, ABHD16A, ACAP3, ACIN1, ACOT4, ADCK2, ADCK5, ADRM1, AGPAT5, AKAP8L, AKR7A2, ALDH16A1, ANAPC2, ANKRD13D, ANO4, AP1M1, AP4M1, AP5B1, APCDD1L, APRT, ARB2A, ARFGAP1, ARID5A, ARPC1B, ARRDC1, ASCC2, ASL, ASPSCR1, ASTN2, ATP13A2, ATRX, B4GALT7, BAG6, BBLN, BCR, BOK, BRD4, C11orf24, C19orf25, C2, C8orf82, CABIN1, CAD, CAPN15, CC2D1A, CCDC102A, CCDC137, CCDC22, CCDC61, CCM2, CD40, CDC20B, CDC37, CDK10, CDK18, CDK2AP2, CDKN2B, CDKN2D, CDR2L, CDT1, CENPB, CENPT, CHLSN, CHPF2, CHST7, CHTF18, CIB1, CIMAP1B, CIZ1, CLIP2, CLTB, CNBD1, CNOT12, CNOT3, CNPY3, COPE, COQ4, CORO1B, CPEB4, CPNE1, CREB3, CRIP2, CST1, CST2, CST3, CTSD, CTSZ, CYBC1, DAB2IP, DCAF15, DCPS, DESI1, DGAT1, DGKZ, DGUOK, DHX37, DMAP1, DNAAF5, DNAJC14, DNM2, DNPEP, DOCK6, DOLK, DRAP1, DTX2, DUS1L, DUS3L, E4F1, EDEM2, EHMT1, EHMT2, ELAC2, EMC3, EMP3, ENKD1, EPS15L1, ERI3, EVA1B, FADS3, FAM50A, FAM9C, FBXL15, FBXL6, FBXO11, FGD4, FLAD1, FLNA, FLT3LG, FOXC1, FSTL3, FZD2, FZR1, GALNT18, GAS2L1, GDF15, GEMIN4, GHDC, GMPPA, GNB2, GNPTG, GOLGA2, GPC1, GPN2, GPS1, GRAMD1A, GRAMD1C, GRINA, GRN, GUK1, H1-10, H2AC25, H2AX, HACL2, HDHD3, HES4, HGS, HMG20B, HMOX2, HOMER3, HPCAL1, HRAS, HYAL2, IDUA, IFT27, IGSF8, IGSF9, IMP3, INO80E, INTS1, IPO4, ITGA3, ITGA5, ITGB4, ITSN2, JMJD6, JPT1, KCNT2, KIF22, KIFC2, KLHL22, KLHL36, LAMA5, LARGE2, LCAT, LCORL, LEKR1, LEMD2, LMNA, LNX1, LONRF1, LRRC14, LRRC41, LRSAM1, LSM2, LTBR, MAD1L1, MAN2B1, MAN2B2, MAP1S, MAP2K2, MAP3K11, MAP7D1, MAPK7, MAPKAP1, MAPKAPK5, MDK, MED12, MED15, MED22, MEIS2, METRNL, METTL25B, METTL26, MGAT4B, MICAL3, MMP28, MOGS, MOV10, MPG, MRPL15, MRPL17, MS4A1, MSANTD2, MSLN, MVB12A, MVP, MYG1, NAA60, NABP2, NAGLU, NAT14, NBEAL2, NBL1, NCDN, NEU1, NIPAL3, NOL6, NOP16, NOTCH3, NPHP4, NQO1, NR1H2, NRDE2, NT5DC2, OGFR, OSGEP, PANX2, PCK2, PDCD5, PDCD6, PDLIM4, PEX6, PGAP6, PGGHG, PHRF1, PIGO, PKM, PLD3, PLK3, PLOD1, PLXNB2, PMEPA1, PML, PMM1, PNKP, PNPLA6, POFUT2, POLM, POLR1H, POLR2E, POLRMT, POR, PORCN, PPP1R35, PRCC, PRKCSH, PRKD2, PRMT5, PRPF31, PRR5, PSMC4, PSMD3, PTAFR, PTOV1, PTPA, PTPMT1, PUS1, PWP2, RABEP2, RALGDS, RAPH1, RBCK1, RBM10, RBM42, RCE1, RELB, REX1BD, RFNG, RFX2, RFXANK, RHBDD2, RHBDD3, RHBDF2, RIDA, RIPOR1, RNASEH2A, RNF216, RPRD1A, RRBP1, RTKN, RUSF1, SAFB, SAP30L, SBF1, SBNO2, SCARB1, SCYL1, SDF2L1, SDS, SELENON, SELENOO, SEMA3F, SERPINH1, SESN3, SETD6, SF3A2, SGTA, SH3GLB2, SH3TC1, SHFL, SIGMAR1, SLAIN2, SLC1A5, SLC25A1, SLC25A39, SLC27A3, SLC2A4RG, SLC38A10, SLC38A7, SLC4A2, SLC52A1, SLC52A2, SLC66A1, SLC75A1, SMIM3, SPHK1, SRA1, SREBF1, SRM, SSNA1, STARD10, STOX2, STRAP, STRN, STRN4, STXBP3, SUGP1, SZT2, TADA3, TAF10, TCIRG1, TCOF1, TESK1, THAP4, TICAM1, TIMM50, TINF2, TIRAP, TKFC, TLN1, TM9SF1, TMEM109, TMEM115, TMEM132A, TMEM222, TMTC2, TNFRSF12A, TNK2, TP53I13, TPRA1, TRAF4, TRAPPC1, TRIM11, TRIM27, TRIM28, TRIM41, TRIM47, TRIM61, TRIP6, TRMT1, TRMT6, TRPC4AP, TRUB2, TSHZ1, TSR3, TUBB3, TUBB4B, TUBG1, TUBGCP6, TYSND1, UAP1L1, UBE2A, UBE2M, UBE2S, ULK1, UNC93B1, VAMP2, VARS1, VEGFA, VEGFB, VNN2, VPS37B, VWA1, WBP2, XAB2, XRCC1, YIPF3, YLPM1, ZBTB48, ZDHHC12, ZFP36L2, ZGPAT, ZNF133, ZNF341, ZNF513, ZNF598, ZNF664, ZNF668, ZNF787, ZSWIM8, ZYX

Column: Table1.xlsx-Turquoise-gene
Caption: Click here for additional data file
Genes (380): A1CF, ABCC4, ABHD3, ABRACL, ACP1, ADORA2B, AGRN, AKIRIN1, ALG2, ALMS1, ALYREF, ANK3, ANKRD35, ANLN, ANP32E, AP2M1, APOBEC3B, ARF4, ARHGAP11A, ASNS, ASPM, ATAD2, ATF2, ATG3, ATR, AURKA, AURKB, B3GALNT2, B4GALT4, BBS5, BCAP29, BEX1, BICD1, BID, BORA, BRCA1, BRCA2, BRI3BP, BRIX1, BUB1, BUB1B, C1QBP, C4orf46, C5orf22, C5orf34, CA14, CALM1, CBX5, CCDC150, CCDC190, CCDC77, CCL16, CCNA2, CCNB1, CCNB2, CCND2, CCNE2, CCT2, CD1C, CDC20, CDC25A, CDC25C, CDC6, CDC7, CDCA2, CDCA5, CDCA7, CDCA7L, CDCA8, CDK1, CDKL1, CDKN3, CENPE, CENPH, CENPK, CENPL, CENPN, CENPQ, CENPU, CENPW, CEP152, CEP55, CEP57L1, CEP72, CHEK1, CIDEC, CIP2A, CKAP2, CKAP2L, CKS1B, CKS2, CLPTM1L, CORO2B, CRYL1, CSNK1D, CTNNAL1, CTPS1, CYB5A, CYP20A1, DBF4, DDIAS, DEPDC1, DEPDC1B, DHX35, DIAPH3, DKK1, DLGAP5, DNAJB6, DNAJC10, DNM1L, DPY19L1, DSCC1, DSN1, DTL, DUSP4, DUSP6, DUT, E2F7, ECT2, EED, EFHD2, EIF5, EME1, EPCAM, ERCC6L, ERLIN2, EXO1, EXO5, EXOSC3, EZH2, FAIM, FAM111B, FANCB, FANCI, FASTKD3, FBXO5, FCER1A, FEN1, FEZ1, FGGY, FHIT, FIRRM, FKBP11, FOXM1, FOXO1, FST, FUCA2, G3BP2, GALNT3, GAS2L3, GATC, GCNT1, GINS1, GINS2, GINS4, GMDS, GMNN, GSTM1, GSTM2, GTPBP4, GTSE1, HACD3, HAS2, HAUS1, HAUS6, HBD, HELLS, HJURP, HMMR, HOXA10, HPS5, HSP90AB1, HSP90B1, HSPD1, IFT25, IKBIP, ILF2, IQGAP3, ITGA8, JAG2, KBTBD7, KIAA1586, KIF11, KIF14, KIF15, KIF18A, KIF18B, KIF20A, KIF23, KIF2C, KIF4A, KNTC1, KRT18, KRT8, LHX2, LMNB1, LMNB2, LRR1, LRRC42, LTAP1, LYAR, LYN, M6PR, MAGOHB, MALRD1, MASTL, MBOAT1, MCM10, MCM2, MCM3, MCM4, MCM5, MCM8, MDC1, MELK, MICB, MMP7, MND1, MRGBP, MRPL42, MSH2, MTBP, MTFR2, MYBL1, MYDGF, NADK2, NANS, NCAPD2, NCAPG, NCAPG2, NCEH1, NDC1, NDC80, NEIL3, NEK2, NEK6, NMNAT3, NRG1, NUF2, NUP155, NUP205, NUP37, NUSAP1, OBI1, OIP5, ORC2, ORC6, OSGIN2, PAIP2B, PAK1IP1, PARPBP, PBK, PCLAF, PDZK1, PFN1, PGRMC1, PIGW, PIMREG, PKP2, PLA2G4A, PLEKHG4B, PLK1, PLK4, PLPP2, POGLUT2, POLE2, POLR2D, POT1, PPIL1, PRC1, PRIM1, PRND, PROSER2, PRPS1, PSRC1, PTGS2, RAB29, RACGAP1, RAD51AP1, RAD54B, RAI14, RANBP1, RBBP8, RCN2, RFC3, RFC4, RFC5, RFWD3, RHNO1, RHPN2, RMDN1, RMI1, RMI2, RPAP3, RPS6KA5, RRM2, RUVBL1, SACK1D, SASS6, SFPQ, SFR1, SGO2, SHCBP1, SINHCAF, SKA1, SKA3, SKP2, SLBP, SLC19A2, SLC35A5, SLC35D2, SLC3A2, SLC45A4, SLFN13, SMC2, SMC4, SMIM13, SNX4, SNX7, SOX10, SP8, SPA17, SPAG5, SPC25, SPOUT1, SSX2IP, STARD3NL, STEAP1, STIL, STT3A, SUV39H2, TACC3, TAF1A, TAF5L, TCF19, TCF3, TEX30, TIMELESS, TIPIN, TK1, TKT, TKTL1, TLR5, TMEM138, TMEM185B, TMEM237, TMEM263, TMEM35A, TMPO, TOP2A, TP53INP2, TPX2, TRIM37, TRIP13, TTK, TYMS, UBE2C, UBE2T, UBQLN1, UHRF1, USP37, USP54, VRK1, YEATS4, YPEL2, YWHAH, ZBTB2, ZBTB8A, ZCCHC7, ZDHHC23, ZIC2, ZNF140, ZNF26, ZNF322, ZNF367, ZNF551, ZNF662, ZSCAN5A, ZWILCH, ZWINT

Column: Table1.xlsx-Yellow-gene
Caption: Click here for additional data file
Genes (38): AADAC, AADACL2, COBL, CRISP3, CYP2E1, DCT, EHD3, EPHX2, FAM3B, FAM3D, GREM2, GYS2, IL36A, KRT33B, KRT36, KRT76, KRT84, KRTAP13-1, KRTAP3-2, KRTAP3-3, KRTAP9-8, LAMB4, LOC100507221, MMP9, NKX2-3, NUCB2, PAX9, SFTA2, SH3BGRL2, SIM2, SLC27A6, SLITRK5, SNX31, TMPRSS2, UPK1A, VSIG10, WIF1, WNK4
